Paper: PMC4004564
Gene lists read by software from the paper's tables and supplementary files (Rummagene). Names were converted to human gene symbols, whatever the organism studied; row order is not kept.

Column: pone.0096178.s012.xlsx-Sheet1-Table_S4_Gene_subset_of_ion-channel_activity_signal_pathway
Caption: set was related to ion-channel activity signaling. Twenty core enrichment genes are shown in **Table S4**  Gene subset of ion-channel activity signal pathway. The majority of genes were associated with potassium channels.(XLSX)  Click here for additional data file
Genes (27): ASIC4 CACNA1C CACNA1S CHRNB4 CHRNE CLCN2 CLCN3 CUL5 HVCN1 KCNA3 KCNC4 KCNH2 KCNH4 KCNIP2 KCNK5 KCNK6 KCNMB4 KCNN4 KCNQ5 KCNS1 P2RX1 P2RX4 P2RX5 PKD2 TRPC1 TRPM2 TRPV2

Column: pone.0096178.s010.xlsx-Sheet1-Table_S2_Hypermethylation_genes_in_NFAs_which_are_consistent_with_results_of_Illumina_Infinium_Methylation_27K_arrays
Caption: Methylation 27K Arrays that the transcription factor AP-2 epsilon (TFAP2E) and 13 other genes (**Table S2**)  Hypermethylation genes in NFAs, which are consistent with results of Illumina Infinium Methylation 27K arrays. (XLSX)  Click here for additional data file
Genes (14): BCL9L BIK BMP8A C1QTNF5 CGAS COL1A2 ELN ENTPD2 HOXB1 MT1G NPPB SIPA1 SOCS1 TFAP2E

Column: pone.0096178.s009.xlsx-Sheet1-Table_S1_Top_17_significant_genes_with_most_differentially-methylated_enhancers_between_invasive_and_noninvasive_NFAs
Caption: with enhancers and were hypomethylated in invasive NFAs compared to noninvasive NFAs (FDR <0.01) (**Table S1**)  Top 17 significant genes with most differentially-methylated enhancers between invasive and noninvasive NFAs. (XLSX)  Click here for additional data file
Genes (15): ADGRV1 ANO4 CLIP1 EBF1 EYA4 FLT1 KALRN KCNG1 PPP1R10 SLIT3 SND1 TIMP2 TMEM132D UBTD1 ZBTB20

Column: pone.0096178.s013.xlsx-Sheet1-Table_S5_Full_names_of_genes_mentioned_in_the_text
Caption: Full names of genes mentioned in the text. (XLSX)  Click here for additional data file
Genes (74): ADGRV1 AEBP1 ANO4 ASAP2 ATP1B2 BCL9L BIK BMP8A C1QTNF5 CALHM4 CAPN2 CDK18 CGAS CIITA CLIP1 CNPY1 COL1A2 COL9A2 CSH1 CSHL1 EBF1 ELN ENTPD2 EYA4 FDCSP FLT1 GNB3 HOXB1 ITPR2 KALRN KCNAB2 KCNG1 KCNQ4 LGALS3 MDN1 MERTK MT1G NME9 NPPB ODAM ONECUT1 PADI3 PCSK6 PHLDB1 PIK3R1 PITX2 PPP1R10 PSEN2 PTH RDH10 RPS6KA2 SEC14L3 SEMA5B SEMA7A SIPA1 SLC10A4 SLC7A5 SLIT3 SMARCD3 SND1 SNTG1 SOCS1 SPAG17 SPRR2F SSC5D TFAP2E TFF1 TIMP2 TMEM132D TNFRSF11A UBTD1 UNC5A UNCX ZBTB20
